Paper: PMC8473471
Source: Rummagene, which extracts columns of genes from supplementary tables. Genes are given as human symbols even where the study used another organism, and not in the table's order.

Column: 40529_2021_Article_322.nxml--Soils
Caption: maintained under conventional (CA) and sustainable (SA) agriculture were collected trimester-wise successively from October 20**1**  Temporal variations in the soil extractable elements of litchi orchards that were maintained under conventional (CA) and sustainable (SA) agricultural practicesPmg kg− 1 soilCA1SA1CA2SA2CA3SA3
Genes (7): CA3, STAG1, CA2, STAG2, OCA2, STAG3, CA1
